Paper: PMC10869500
Source: Rummagene, which extracts columns of genes from supplementary tables. Genes are given as human symbols even where the study used another organism, and not in the table's order.

Column: Data_Sheet_1.docx-1-The_genes_involved_in_mapping_the_instrumental_variables_of_gut_microbiota_1
Genes (11): ADAMTS17 ADAMTS9 CPSF4L CYP46A1 DNAH11 PLA2G4A TASP1 UBE2E3 ZBTB16 ZC3H3 ZNF398

Column: Data_Sheet_1.docx-2-IVs_of_acne_vulgaris_are_matched_to_genes_1
Genes (9): BORCS5 CCDC57 CDC42BPG CIITA FADS2 FGF10 LAMC2 PPP1R12B SEMA4B
